Paper: PMC5813101
Gene lists read by software from the paper's tables and supplementary files (Rummagene). Names were converted to human gene symbols, whatever the organism studied; row order is not kept.

Column: 41598_2018_21099_MOESM2_ESM.xlsx-Table_S2-Unnamed_1
Caption: differentially expressed (FDR < 5%), 207 increased and 214 decreased (WCR vs. PRE)—(Supplementary Table **S2**)  Supplementary Table S2
Genes (31): PDK4, SCHIP1, PKM, COX7A2, MASP1, EXTL1, TPI1, GLRX, CARNS1, SLC38A3, CCDC69, WDR62, UCP2, NOL3, PPP1R1C, CEBPD, TP53INP2, TFRC, DNAJB5, RHOD, CCPG1, HMGCS2, TPPP3, FCN3, PPM1J, NNMT, ASS1, TMEM70, CA14, GADL1, LDHA

Column: 41598_2018_21099_MOESM2_ESM.xlsx-Table_S2-Unnamed_9
Caption: differentially expressed (FDR < 5%), 207 increased and 214 decreased (WCR vs. PRE)—(Supplementary Table **S2**)  Supplementary Table S2
Genes (36): CA14, ASS1, ANK1, HEXB, G0S2, TRIM7, LDHA, TFRC, TMEM70, PPP1R9B, HMGXB4, UCP2, HMGCS2, ANGPTL4, TPPP3, YPEL3, IRF7, NOL3, CHMP1B, H2BC21, MAP6D1, GLRX, UQCRB, CCPG1, EXTL1, WDR62, NNMT, GADL1, RHOD, CPT2, CARNS1, HMOX1, FCN3, STAT5A, HMGB2, GPX3

Column: 41598_2018_21099_MOESM2_ESM.xlsx-Table_S2-Unnamed_17
Caption: differentially expressed (FDR < 5%), 207 increased and 214 decreased (WCR vs. PRE)—(Supplementary Table **S2**)  Supplementary Table S2
Genes (344): NXPH4, ADPRHL1, USP13, MSRB3, FXYD6, SCHIP1, NNMT, BTBD8, PSME4, APOO, COQ6, PIGT, TOM1, KDELR1, LBP, PADI2, MANF, YPEL3, CTNS, KLHL30, BOP1, ATPAF1, PSMA6, EGR1, IRAK2, ARPP21, RABGGTB, TFDP1, SOD2, MYOZ3, PCBP4, TRMT5, GSTO1, RPS27L, SDSL, SLC37A4, AQP4, PPP1R3C, SOD1, NSMCE4A, ATP5F1D, TRIM63, SPTB, TRAK1, IMMP2L, OLFM1, CARNS1, CBX7, GBP2, ZNF598, HSPB2, SYPL2, LDHA, SERPINA3, BNIP3, RHBDD2, IMPDH2, KAZALD1, CYCS, PARP1, OGA, IFIT1, BRMS1, PRNP, EXTL1, KCNN2, TRIB1, PABPC1, DSTYK, COQ3, FGD2, HMGB2, SBK1, ACKR3, CENPL, LAMB3, B4GALNT1, TOGARAM2, BCL6B, NFKB2, GSTP1, PPM1J, HLTF, AKR1B10, SLC41A3, UTP4, SRXN1, PPP2R3A, LONRF1, PFKFB3, NXPE3, ASS1, CA14, XPC, GPT, TAL2, SLC16A3, MT1X, TMEM190, U2AF1, DUSP28, ICAM3, ZC3H12C, PDLIM3, IRX3, ANK1, ASTN2, MCRS1, VSTM2A, GADL1, PSMD4, WDR74, CEBPD, XDH, SKIC2, USP35, RBMX, ACOT9, ZDHHC1, WHR1, HOXA4, MYH14, EGLN1, KLHDC3, AKR1C2, EIF2B4, ITGA3, AKTIP, CHMP4A, MT1G, ZNF581, SLC12A9, ANO2, NQO1, FABP4, PRR16, FHOD3, UFSP1, TSEN34, AAMP, TMEM140, COQ10A, CSTF3, TMC4, STAT5A, SLC25A12, UQCR10, TP53INP2, CRIPT, NOL3, GXYLT2, LRRC56, ANKS1A, ZFAND5, ATP6V0E1, PRICKLE4, CCDC86, FAM174B, TFRC, RHEB, ZNF207, SPPL2A, UBC, MAPRE3, CCDC69, ACHE, TSPAN8, NOL6, RAB2A, IFT88, PRMT5, GADD45A, DHRS7, VEGFB, NDUFS3, TIAL1, EIF4A2, MYL1, ZNHIT2, RGS10, CLDN18, DERL1, SH3GLB1, MYL11, FTL, TPPP3, MDH1, VARS1, EMC3, MT1A, PPP1R16A, SCN4B, CASQ1, HMOX1, ELP2, SH3KBP1, ZNF366, TOMM40L, CTSD, PMVK, MASP1, PHLDA3, RBFOX1, ANAPC1, TCF15, RHOD, MED25, HMGCS1, ACTC1, PLCD3, NACA, SEC14L5, ABTB1, RIPOR2, SEMA6C, FHIP2A, FCN3, SPOCK1, ADSS1, CPT2, ASPA, SQSTM1, IRF7, FASN, SORT1, SLC6A17, GLRX, ANGPTL4, LPIN1, GPX3, PMEPA1, PTPA, CSTF2T, KCNA5, ARPC4, DNAJB5, ZNF511, HEXB, LMO1, TRIM7, MT2A, ADAM19, MIF4GD, CEBPG, PFKFB4, NOSIP, DYNC1H1, PRR13, ZNF213, SLC2A4RG, ATP2A1, ECHDC3, AIFM1, NDUFA9, HMGA1, RFFL, MSANTD4, KLHL40, MYOZ1, WBP2, OSBPL7, ZNF23, HIBCH, PRTG, CD63, CMTM7, SIX5, ZNF197, TPMT, CCPG1, RTN4IP1, ATP5MC1, POLRMT, SLC39A9, CAMK2A, PHPT1, ZNF277, CPTP, AGMAT, CDKN1A, SELENOM, KGD4, CHMP1B, IFI27L1, PTPRD, KLHL41, UBQLN1, HPRT1, SDF2L1, MSR1, PECR, MT1E, MYC, COQ2, ADAMTSL2, SAA1, SNTA1, GYG1, ANP32B, STMN2, MAP6D1, NUP88, TXNIP, LDLR, CSNK2A2, NMRK2, DNM1L, BTBD6, TPM1, PDK4, ADRM1, PLAAT3, CACNA1S, PRDX1, PSMA1, PDLIM7, RASGRP3, TPI1, WDR62, SLC38A3, SLC35E3, MEF2C, ATP2B2, CIMIP2B, ALDH3A2, CTNNBIP1, ETS1, RNF123, EML1, LOXL4, ANKRD33, SIX4, PLCD4, ZCCHC9, CCDC106, PKM, CHD3, DCUN1D4, HOMER2, DDOST, SUN2, HGS, SMAD3, CDK7

Column: 41598_2018_21099_MOESM3_ESM.xlsx-Table_S3-Unnamed_17
Caption: WCR vs. PRE and DIET vs. WCR are reported in Supplementary Tables S2 and **S3**  Supplementary Table S3
Genes (122): CSNK2A2, ZNF277, TMEM140, SYF2, PTPRD, ABTB1, HSPA2, ASPA, PSME4, IRAK2, GLRX, MT1E, MT1A, TRIM63, SLC16A3, ECHDC3, SPOCK1, SRSF3, UTP4, PIGT, CEBPD, SIX5, H2AC20, SLC37A4, GNL3, CARNS1, TYSND1, CSTF2T, ADPRHL1, ACTC1, SCHIP1, PPP1R3C, TXNIP, CA14, MT1G, TIAL1, MT2A, RHOD, NOL8, TSEN34, LTA4H, USP13, SEMA3B, PLCD3, TBCA, MN1, OLFM1, ZNF581, KLHL30, KCNA5, RBMX, POLRMT, DNAJB5, EGLN1, MAPRE3, PFKFB4, RHEB, PRTG, SLC25A12, GADL1, PRMT5, NSMCE4A, MYOZ3, RABGGTB, LDHA, CAMK2A, RAB10, DERL2, PTPA, SOD1, HMGB2, MAP6D1, STAT5A, DDOST, PKM, LOXL4, ATP6V0E1, CTSD, TPI1, PSMB2, UBC, EIF4A2, YPEL3, SRXN1, H2AC18, PRDX1, MYL11, CASQ1, PRR13, CDK7, EMC3, ACACB, ZC3H12C, AAMP, PSMA6, WDR74, CACNA1S, GPT, ANK1, PSME2, LMO1, ATP2B2, CRIPT, POLR2A, PFKFB3, CD93, BRMS1, ODC1, ELP2, AGMAT, ACHE, GSTO1, IMMP2L, RBFOX1, B4GALNT1, PSMA1, DCUN1D4, GSTP1, APOO, FCN3, CHMP4A, COQ3
